Paper: PMC5167229
Gene lists read by software from the paper's tables and supplementary files (Rummagene). Names were converted to human gene symbols, whatever the organism studied; row order is not kept.

Column: pone.0166048.s002.docx-0-Protein_measured
Caption: levels. All measurements were performed in duplicate according to the specifications of the provider (**S2 Table**)  Lower limits of detection as specified by the manufacturer.(DOCX)  Click here for additional data file
Genes (9): CCL2, CXCL8, IL10, IL6, IRF6, LBP, TLR2, TLR4, TLR9
